Gene lists read by software from the paper's tables and supplementary files (Rummagene). Names were converted to human gene symbols, whatever the organism studied; row order is not kept.

Genes (24): ABCB11, ATP5F1A, CHAF1B, CNOT1, FNTA, GEM, GMEB2, GMPR, GPSM1, GTF2A2, HMOX1, HSPA5, NKX2-2, NUP93, POLR2D, RAB14, RANGAP1, RASSF5, SEC31A, SF3B2, SIX1, SKIC8, SPIN1, SPTLC1
Column: 12864_2015_1400_MOESM1_ESM.xlsx-Table_S5-Unnamed_6

Paper: PMC4374207
